Paper: PMC5974134
Source: Rummagene, which extracts columns of genes from supplementary tables. Genes are given as human symbols even where the study used another organism, and not in the table's order.

Column: 41419_2018_697_MOESM1_ESM.docx-0-Protein_name
Caption: was knocked down by short hairpin RNA (shRNA) (sh-p53) or left intact (sh-con) (Figure **S1**)  Supplemental material
Genes (71): FST, APOA5, PLAU, IGFBP4, UXS1, PLA2G2A, RTF2, SORT1, S100A11, DKK1, PTGES3, FGB, VCAN, ACSL4, VNN1, TES, STMN1, SF3B4, PPT1, CALD1, C8B, CDH2, CD109, NBL1, SEMA7A, PSAP, CCL15, RELN, HSPA13, CTNNBIP1, SPARC, YWHAE, HAGH, HEXA, CCN2, MROH7, SDC4, DKK4, HEXB, MT2A, APOA4, FSCN1, FSTL3, ACO2, CKAP5, TGOLN2, LMNA, HSPB1, NPTXR, GLUL, CLSTN1, FBLN1, CHMP4B, RPS28, NPC2, C1S, GPC3, JAG1, SF3B3, TPP1, RARRES2, KIF2B, SMARCC1, NRCAM, NPNT, SULF2, FUBP1, CTSA, FLNA, IFI30, APOE

Column: 41419_2018_697_MOESM1_ESM.docx-2-Protein_name
Caption: was knocked down by short hairpin RNA (shRNA) (sh-p53) or left intact (sh-con) (Figure **S1**)  Supplemental material
Genes (17): MAN1A1, ALB, IGF2R, TOR1B, TFG, GALNT1, RAB5C, COL3A1, UGGT1, NEDD8, ARPC4, GALNT2, AMBP, APOB, MGAT5, ST6GAL1, HPX

Column: 41419_2018_697_MOESM1_ESM.docx-3-Protein_name
Caption: was knocked down by short hairpin RNA (shRNA) (sh-p53) or left intact (sh-con) (Figure **S1**)  Supplemental material
Genes (78): IGFBP2, B4GALT1, NID1, SERPINE1, CCN2, SERPINA3, BTD, PPT1, CPB2, ADAMTSL2, IGFBP1, MAT2B, SHBG, GPC1, AGRN, FUCA2, FKBP1A, NEU1, HSPG2, TINAGL1, ITM2B, SERPINA6, F11, HSPE1, TIMP1, NPC2, CTSA, NUCB1, SDC4, LCN15, LSR, CPN2, APOA2, DKK1, SULF2, PTPRK, NPEPPS, NOTUM, DSC2, SERPINE2, SDF4, TARS1, SMOC1, CLU, GLA, CEL, LOXL4, PLTP, CFI, FBLN1, COCH, SEMA3F, CDH2, SPARC, LGMN, PFDN2, TIGAR, VASN, DSC3, C8B, C4B, SLC39A14, PVR, PROS1, RARRES2, TPP2, MATN3, GDF15, LCAT, ORM1, CCL15, ORM2, LSM2, TF, APOA1, CTSB, SAA4, IFI30

Column: 41419_2018_697_MOESM1_ESM.docx-5-Protein_name
Caption: was knocked down by short hairpin RNA (shRNA) (sh-p53) or left intact (sh-con) (Figure **S1**)  Supplemental material
Genes (16): YARS1, EDA, CTSB, GDAP1L1, SERPINA3, STAU1, FLNA, FGB, CXCL16, FGA, C3, USP39, SPON2, SERPINE2, HP, STAT3
